Paper: PMC11770546 (part 2 of 2)
Gene lists read by software from the paper's tables and supplementary files (Rummagene). Names were converted to human gene symbols, whatever the organism studied; row order is not kept.

Column: mmc2.xlsx-Dendritic_cells-gene
Genes (989): AANAT, ABHD6, ABI1, ABRACL, ACADL, ACO2, ACP1, ACSBG2, ACSS2, ACTB, ACTR2, ACTR3, ADA2, ADAM17, ADGRG2, ADSS1, AFG3L2, AGPAT5, AHCYL2, AKAP13, ALCAM, ANKRD44, ANTXR2, ANXA2, ANXA6, AP1M1, AP2B1, AP3B1, AP3D1, APBB1IP, APOO, AQR, ARCN1, ARHGAP17, ARHGAP45, ARHGAP5, ARHGDIB, ARHGEF6, ARID4A, ARL4A, ARL4C, ARL5B, ARPC1B, ARPC3, ARPC5, ASAH1, ASNS, ATF4, ATP10A, ATP1B1, ATP5F1A, ATP5F1B, ATP5F1C, ATP5F1E, ATP5MC2, ATP5MC3, ATP5MJ, ATP5PB, ATP5PF, ATP6V0E1, ATP6V1D, ATP6V1E1, ATP6V1G1, ATP6V1H, ATRN, B3GNT2, B3GNT5, BABAM2, BACH1, BAZ1A, BAZ1B, BBX, BCAP29, BCAS2, BCL6, BCL7A, BCLAF1, BEAN1, BET1, BHLHE40, BIN1, BLCAP, BLMH, BLNK, BMP2K, BMS1, BOD1L1, BORCS6, BPNT2, BPTF, BRD1, BRD7, BRWD1, BTF3, BTF3L4, BTG2, BTK, BUB3, BZW2, C1QBP, CAB39, CACYBP, CADM1, CANX, CAPN11, CAPRIN1, CAPZA2, CAPZB, CARNMT1, CARS1, CASKIN1, CBFB, CBL, CBX3, CCAR1, CCDC126, CCDC50, CCDC6, CCDC88A, CCDC88C, CCNB2, CCND2, CCNG2, CCNI, CCR7, CCT2, CCT3, CCT4, CCT5, CCT8, CD164, CD2AP, CD44, CD47, CD58, CD74, CD80, CD82, CD83, CD99, CDC42SE2, CDC5L, CDK1, CDK13, CDK19, CDK5RAP2, CELF1, CELF2, CEP83, CEP85L, CERK, CETN3, CFAP97, CHD1, CHD2, CHD7, CHD9, CHGA, CHKA, CHST2, CIAO2A, CIB1, CIRBP, CISD2, CISH, CKB, CLN8, CLUH, CMTM3, CMTM6, CMTM7, CNN2, CNOT6, CNP, CNTRL, COP1, COPB2, COPE, COPG2, COTL1, CPSF6, CREB3L2, CREBRF, CRY1, CSDE1, CSE1L, CSNK1D, CSRP1, CTCF, CTSA, CTSB, CTSH, CTSL, CTSZ, CUL3, CUL4B, CUX1, CWC22, CYCS, CYFIP1, CYRIB, CYTIP, DAD1, DAP, DAPP1, DAZAP2, DBI, DCP2, DDOST, DDX1, DENND1B, DENR, DERL1, DGKD, DHX36, DIAPH2, DKC1, DNAJA2, DNAJA4, DNAJC2, DNAJC5, DNASE2B, DOCK10, DOCK8, DOT1L, DRG1, DSE, DSTN, DUSP5, DUT, DYNC1I2, DYNLT3, EDEM1, EEF1A1, EEF1B2, EEF1D, EEF2, EFHD1, EGLN1, EIF2B1, EIF2S2, EIF2S3, EIF3B, EIF3F, EIF3H, EIF3L, EIF3M, EIF4A2, EIF4A3, EIF4H, EIF6, ELAVL1, ELF1, ELMO1, ELOC, EMB, EMC3, EMC6, EMP1, ENO1, EPS15, EPSTI1, ERGIC3, ERH, ERLIN2, ERN1, ERO1A, ERP44, ERRFI1, ETF1, EVI2A, FAM120A, FAM13B, FAM3C, FAM78A, FAM91A1, FARP1, FBRSL1, FBXW11, FCHSD2, FER, FGD4, FGL2, FILIP1L, FIP1L1, FKBP4, FMNL1, FNBP1, FNDC3B, FOS, FOSL2, FUBP1, FUCA2, FYB1, FYN, G3BP1, G3BP2, GABARAPL1, GABPA, GALNT1, GAPDH, GBF1, GDI2, GLRX3, GLYR1, GM2A, GMFB, GMPS, GNA13, GNAI2, GNAS, GNB1, GNL3, GNS, GORASP2, GOT2, GPATCH8, GPC1, GPR107, GPR132, GPR137B, GPR65, GPRIN3, GPX4, GRAP2, GRK4, GSK3B, GSN, GSPT1, GTF2F2, GTF2H1, GUSB, HAS2, HDAC2, HDLBP, HERPUD1, HHEX, HIF1A, HINT1, HIPK3, HM13, HMGB1, HMGB2, HMGCS1, HMGN1, HMGN2, HMGN3, HNRNPA0, HNRNPA3, HNRNPAB, HNRNPDL, HNRNPH1, HNRNPM, HNRNPU, HP1BP3, HPCAL1, HRAS, HSP90AA1, HSP90B1, HSPA2, HSPA8, HSPD1, HSPE1, HSPH1, HYOU1, IBTK, ICOSLG, ID2, IDH3A, IFFO2, IFI30, IFNAR2, IFRD1, IGF1R, IGF2BP3, IKZF1, IL18R1, INPP5D, INSIG1, INTS13, IPO7, IRAK2, IREB2, IRF8, IRX1, ITGA4, ITGAV, JADE2, JCHAIN, JMJD1C, JPT1, JUP, KARS1, KDELR2, KDM7A, KIF26B, KIF2A, KLC1, KLF13, KLF6, KLHL6, KPNA3, KRR1, KTN1, LAMP3, LAPTM5, LARP4, LASP1, LBR, LCOR, LCP1, LDHA, LDLRAD4, LEPROT, LETM1, LFNG, LGMN, LIMA1, LITAF, LIX1, LMAN1, LMNB1, LNPEP, LPAR6, LPXN, LRPPRC, LRRC59, LSM6, LSP1, LY75, LY86, LYPLA1, LYSET, LYST, LYZ, M6PR, MAGT1, MAIP1, MAP2K1, MAP3K8, MAP4, MAPK14, MAPK1IP1L, MAPRE1, MAPRE2, MARCHF1, MARCKS, MATK, MATR3, MBNL3, MBTPS1, MCM4, MCUR1, MED1, METRNL, MGST3, MIA2, MICAL2, MICOS10, MICOS13, MIF, MITD1, MLEC, MOB1B, MOB3A, MORF4L1, MPC1, MPEG1, MPHOSPH6, MPP1, MRAS, MRPL23, MRPL33, MRPL54, MRPL57, MRTO4, MT-ND3, MT-ND6, MTDH, MTMR10, MTPN, MXRA7, MXRA8, MYO1F, MYO9B, MYOF, NAA15, NAA50, NAAA, NACA, NAGA, NAMPT, NARS1, NCALD, NCF1, NCOR2, NDEL1, NDFIP2, NDRG1, NDUFAB1, NDUFB1, NDUFB8, NDUFS6, NDUFS8, NDUFV2, NECAP2, NFKB1, NHP2, NIBAN1, NIFK, NMRAL1, NOCT, NONO, NOP58, NOTCH2, NPC2, NPM1, NR4A2, NR4A3, NRK, NUCB2, NUCKS1, NUCLEOLIN, NUDC, NUDT21, NUGGC, NUP210, NUP50, NUS1, NUTF2, OAT, OAZ1, ODC1, OSBPL11, OSTC, OSTM1, OTUD6B, P2RY13, P2RY14, P2RY2, P4HA1, PAIP1, PAK2, PAK3, PAN3, PAQR8, PARP1, PCGF5, PCGF6, PCNT, PDAP1, PDCL, PDCL3, PDGFB, PDIA4, PDIA5, PDIA6, PDPK1, PEBP1, PELI1, PGD, PGK1, PHB1, PHF20, PI4KA, PIK3AP1, PIK3CB, PIM1, PITPNA, PKIG, PKM, PLA2G15, PLBD1, PLCG2, PLD4, PLEK, PLEKHA2, PLEKHJ1, PLOD2, PLXNC1, PMM2, PNISR, PNN, POLG2, POLR2E, POMP, PPIB, PPID, PPIG, PPIH, PPM1L, PPP2CA, PPP2R5A, PPP4R3B, PRCP, PRDX6, PRELID1, PREX1, PRKD3, PRKX, PRP4K, PRPF19, PRPF40A, PRRC2C, PSEN2, PSIP1, PSMA1, PSMA3, PSMA5, PSMA6, PSMA7, PSMB1, PSMB2, PSMB3, PSMB4, PSMB7, PSMC1, PSMC2, PSMC6, PSMD1, PSMD12, PSMD14, PSME3, PSME4, PSTPIP1, PTBP1, PTMA, PTPN2, PTPN4, PTPN6, PTPRE, PTPRO, PTTG1, PUM1, PXN, QKI, RAB14, RAB5A, RAB5IF, RAB6A, RAB7A, RABEP1, RAC1, RACK1, RAD23B, RALBP1, RAN, RANBP1, RANGAP1, RASGEF1A, RASGEF1B, RASSF3, RBL2, RBM25, RBM26, RBM39, RBM5, RBMS1, RBMX, RCBTB1, RCC2, RCN2, RCOR1, RCSD1, REEP5, REL, REPS1, RER1, RERE, RESF1, REXO1, RFTN1, RHOG, RHOQ, RIF1, RILPL2, RIOK3, RNF149, RNF19A, RNF19B, RNF220, RNMT, ROMO1, RP2, RPE, RPL10A, RPL12, RPL14, RPL15, RPL18A, RPL23, RPL24, RPL26L1, RPL27, RPL27A, RPL3, RPL30, RPL31, RPL32, RPL34, RPL35A, RPL36, RPL37, RPL37A, RPL38, RPL39, RPL4, RPL5, RPL7, RPL7A, RPL8, RPL9, RPLP0, RPLP1, RPN1, RPN2, RPRD1B, RPS11, RPS14, RPS15A, RPS16, RPS17, RPS2, RPS20, RPS21, RPS23, RPS24, RPS25, RPS27A, RPS28, RPS29, RPS3, RPS3A, RPS6, RPS6KA3, RPS7, RPS8, RPSA, RRBP1, RSL1D1, RSU1, RTF1, RTF2, RTN4, RUNX1, RUNX2, SACM1L, SAP18, SAR1B, SBNO1, SBNO2, SCAF11, SCARB2, SCD, SCPEP1, SDAD1, SDC4, SDF4, SDHB, SEC11C, SEC24A, SEC24C, SEC31A, SEC61A1, SEC61B, SEC61G, SELENOF, SELENOS, SELENOT, SEMA7A, SEPTIN6, SEPTIN7, SERINC1, SERPINE2, SET, SF3A1, SF3A2, SF3B1, SFPQ, SGPP1, SH3BGRL3, SKAP2, SLA, SLC16A1, SLC1A4, SLC25A25, SLC25A3, SLC25A6, SLC30A4, SLC38A1, SLC48A1, SLC4A7, SLC6A6, SLC9A6, SLC9A7, SLK, SLU7, SMAP2, SMARCA2, SMARCA5, SMARCB1, SMARCC1, SMARCD2, SMARCE1, SMC3, SMC4, SMDT1, SMIM14, SMIM30, SMNDC1, SNAP29, SNRK, SNRPB, SNRPC, SNRPD1, SNRPD3, SNRPF, SNW1, SNX3, SNX5, SON, SPAG9, SPC25, SPCS3, SPEN, SPG21, SPI1, SPPL2A, SQOR, SREK1, SRGAP2, SRP54, SRP72, SRPRA, SRSF1, SRSF11, SRSF2, SRSF6, SRSF7, SSB, SSBP1, SSBP3, SSR1, SSR2, SSR3, ST3GAL6, STARD9, STAT1, STK17A, STK17B, STK38L, STMN1, STOM, STT3A, STT3B, SUCLG1, SUMO2, SUPT4H1, SURF4, SUSD3, SUSD6, SWAP70, SYNCRIP, SYNE1, TAF3, TAGAP, TALDO1, TAOK1, TAOK3, TARS1, TBC1D5, TCERG1, TCF3, TCF4, TCIRG1, TCP1, TFRC, TGOLN2, THEMIS2, THOC2, THRAP3, THUMPD3, TKT, TM9SF3, TMED10, TMED2, TMED3, TMED5, TMED7, TMEM123, TMEM131, TMEM258, TMEM33, TMEM41B, TMEM59, TMEM9B, TMPO, TMSB4X, TMX1, TNFAIP3, TNFAIP8, TNFRSF11A, TNFRSF18, TNPO3, TOLLIP, TOMM20, TOMM22, TOMM7, TOMM70, TOP2B, TOR4A, TPD52L2, TPI1, TPM4, TPP1, TPP2, TPR, TPT1, TRA2B, TRAF5, TRAPPC2L, TRARG1, TRIP11, TSC22D3, TUBB6, TXN, TXNL1, U2AF1, U2SURP, UBAC2, UBAP2, UBAP2L, UBE2B, UBE2C, UBE2D2, UBE2I, UBE2K, UBE2R2, UBE2V2, UBL3, UBQLN4, UBR4, UBXN4, UGGT1, UHRF1, UNC93B1, URM1, USO1, USP10, USP14, USP15, UVRAG, VAPA, VCP, VCPIP1, VDAC2, VDAC3, VIM, VMP1, VOPP1, VPS35, WASF3, WASHC2C, WDR1, WDR77, WSB1, XCR1, XPO1, YBX1, YIPF1, YIPF5, YWHAB, YWHAE, YWHAZ, ZBTB18, ZBTB46, ZC3H12A, ZC3H13, ZC3H15, ZC3H18, ZCRB1, ZEB2, ZFR, ZNF207, ZNF217, ZNF326, ZNF644, ZNF706, ZYX

Column: mmc2.xlsx-B_cells-gene
Genes (755): ABCE1, ACO2, ADAM17, ADD1, ADSS2, AFF2, AGO3, AHCY, AIMP1, ANKRD12, ANKRD28, ANP32A, ANP32E, AP1M1, API5, AQR, ARCN1, ARGLU1, ARHGAP17, ARHGAP24, ARHGAP45, ARHGEF12, ARID4B, ARL1, ARPP19, ASNS, ATF4, ATG5, ATP1B3, ATP2A3, ATP5F1A, ATP5F1B, ATP5F1C, ATP5F1E, ATP5MC1, ATP5MC2, ATP5MC3, ATP5MF, ATP5MG, ATP5MJ, ATP5PB, ATP5PF, ATP5PO, ATRX, ATXN7L1, BASP1, BAZ1B, BCAP29, BCAT1, BCL7A, BCLAF1, BET1, BLNK, BMS1, BOD1L1, BPTF, BRD7, BRWD1, BTF3, BTF3L4, BTK, BUB3, BZW2, C1QBP, CACYBP, CAMK2D, CAPN11, CAPRIN1, CAPZA1, CARHSP1, CARNMT1, CASKIN1, CASP3, CBX3, CCAR1, CCDC126, CCDC59, CCDC88C, CCNI, CCNL1, CCNL2, CCR7, CCT2, CCT3, CCT4, CCT5, CCT6A, CCT8, CD58, CD79B, CD82, CD83, CDC42SE2, CDC5L, CDK1, CDK13, CDK19, CDV3, CEP83, CEP85L, CERK, CHAF1A, CHCHD10, CHCHD2, CHD2, CHD4, CHD9, CHGA, CHKA, CHST2, CLNS1A, CLUH, CMTM7, CNBP, CNN2, CNOT1, CNOT6, CNOT9, CNP, CNTRL, COPB2, COPE, COPS3, COPS8, COXFA4, CPSF6, CREB3L2, CRELD2, CRLF3, CSDE1, CSE1L, CSNK1D, CTBP1, CTCF, CUL3, CUL4B, CWC22, CXCR4, CXCR5, CYCS, CYRIB, CYTIP, DAD1, DARS1, DDB1, DDOST, DDRGK1, DDX1, DDX24, DDX27, DDX46, DEK, DENR, DGKD, DHDDS, DHX15, DHX36, DIP2B, DKC1, DLD, DNAJA1, DNAJA2, DNAJB11, DNAJC10, DNAJC2, DNTTIP2, DOCK2, DOCK8, DPM1, DRG1, DTYMK, DUSP5, DUT, DYRK2, EAF2, EBAG9, EBF1, EEF1A1, EEF1B2, EEF1D, EEF2, EI24, EIF2S2, EIF2S3, EIF3B, EIF3F, EIF3H, EIF3J, EIF3L, EIF3M, EIF4A3, EIF4E, EIF4EBP1, EIF4G2, EIF4H, EIF5A2, EIF6, ELAVL1, ELF1, ELMO1, EMC3, ENO1, EPRS1, EPS15, ERGIC1, ERH, ERLEC1, ERO1B, ERP44, EVI2A, EVL, FAM133B, FAM32A, FAM78A, FAM89A, FAU, FIP1L1, FKBP4, FOXO1, FTSJ3, FUBP1, FUT8, G3BP1, GABPA, GABRB3, GAR1, GATAD2A, GBF1, GDI2, GLRX3, GLYR1, GMPS, GNB4, GNL3, GOLM2, GOPC, GORASP2, GOT2, GPR107, GPR137B, GRB2, GSPT1, GTF2H5, HAT1, HDAC2, HDGFL3, HDLBP, HELLS, HERC1, HERPUD1, HINT1, HIVEP2, HIVEP3, HM13, HMGB1, HMGB2, HMGN1, HMGN2, HMMR, HNRNPA0, HNRNPA2B1, HNRNPA3, HNRNPAB, HNRNPM, HNRNPR, HNRNPU, HP1BP3, HSP90B1, HSPA9, HSPD1, HSPE1, HSPH1, HYCC1, HYOU1, IARS1, ICOSLG, IDH3A, IGF2BP3, IKZF1, IKZF3, INTS13, IPO7, IST1, JCHAIN, JPT1, KARS1, KCTD2, KDELR2, KIF5B, KLHL6, KPNA4, KRR1, LAMP3, LANCL2, LARP1, LARP4, LARS1, LBR, LDHB, LDLRAD4, LIG3, LIMD2, LMAN1, LPAR6, LPIN2, LPXN, LRPPRC, LRRC59, LSM6, LUC7L3, LYPLA1, MAGT1, MAIP1, MAP3K1, MAP7D3, MAPK6, MATR3, MBNL3, MCM4, MCUR1, MDH2, MDM2, MED1, METAP2, MIA2, MICOS10, MICOS13, MIEF1, MIF, MITD1, MLEC, MPC1, MPHOSPH10, MPHOSPH6, MRPL23, MRPL35, MRPL54, MRPL57, MRPS25, MRTO4, MT-ND3, MT-ND4L, MT-ND6, MTDH, MTMR8, MYC, MZB1, NAA15, NAA50, NAB1, NABP1, NACA, NAP1L1, NARS1, NCOA7, NDFIP2, NDUFAB1, NDUFB1, NDUFB3, NDUFB4, NDUFB8, NDUFS3, NDUFS6, NDUFV2, NECAP2, NELFCD, NFAT5, NFATC3, NHP2, NIBAN1, NIFK, NMRAL1, NMRK2, NNT, NOLC1, NONO, NOP14, NOP56, NOP58, NPM1, NR4A3, NSMCE1, NUBP1, NUCKS1, NUCLEOLIN, NUDC, NUDT21, NUP210, NUP50, NUS1, NUTF2, OAZ1, OCIAD1, ODC1, OGFR, OLA1, OSBPL11, OSTC, OTUD6B, P2RX5, PAIP1, PAIP2, PAPOLA, PARK7, PARP1, PAX5, PCNT, PDAP1, PDCD4, PDCL3, PDIA4, PDIA6, PDPK1, PEBP1, PHB1, PHB2, PHF20, PIAS1, PIK3AP1, PIM1, PKM, PLCG2, PNISR, PNN, POLD3, POLE3, POLG2, POLR2D, POLR2E, POLR2L, POMP, POU2AF1, PPIB, PPID, PPIG, PPIH, PPP2R2D, PPP2R5E, PPP4R3B, PRDX4, PRELID1, PRKD3, PRP4K, PRPF19, PRPF38B, PRPF39, PRPF40A, PRPS1, PRRC2B, PRRC2C, PSIP1, PSMA1, PSMA3, PSMA4, PSMA5, PSMA7, PSMB1, PSMB2, PSMB3, PSMB4, PSMB7, PSMC1, PSMD12, PSME3, PTGES3, PTMA, PTPN6, PTTG1, RAB21, RAB5IF, RAB6A, RACK1, RALBP1, RAN, RANBP1, RASGEF1A, RBBP6, RBL2, RBM25, RBM26, RBM27, RBM33, RBM39, RBM5, RBMX, RCC2, RCSD1, REL, RER1, RERE, RESF1, RFTN1, RIF1, RILPL2, RNMT, RPL10A, RPL12, RPL13, RPL14, RPL15, RPL18A, RPL19, RPL21, RPL22, RPL22L1, RPL23, RPL23A, RPL24, RPL26L1, RPL27, RPL27A, RPL29, RPL3, RPL30, RPL31, RPL32, RPL34, RPL35, RPL35A, RPL36, RPL37, RPL37A, RPL38, RPL39, RPL4, RPL5, RPL7, RPL7A, RPL8, RPL9, RPLP0, RPLP1, RPLP2, RPN1, RPN2, RPRD1B, RPS10, RPS11, RPS12, RPS13, RPS14, RPS15, RPS15A, RPS16, RPS17, RPS2, RPS20, RPS21, RPS23, RPS24, RPS25, RPS26, RPS27A, RPS27L, RPS28, RPS29, RPS3, RPS3A, RPS6, RPS6KA1, RPS7, RPS8, RPSA, RRAS2, RRBP1, RRP1B, RSL1D1, RSL24D1, RTF1, RUNX2, RUVBL1, SAP18, SBNO1, SCAF11, SDAD1, SDF2L1, SDF4, SEC11C, SEC22B, SEC24B, SEC31A, SEC61A1, SEC61B, SEC61G, SEC62, SEC63, SELENOS, SEPTIN6, SEPTIN7, SEPTIN9, SERBP1, SERP1, SET, SF3A1, SF3A2, SF3B1, SFPQ, SIAH2, SINHCAF, SLBP, SLC1A4, SLC25A3, SLC25A5, SLC35B1, SLC38A1, SLC39A9, SLC4A7, SLC9A7, SLIRP, SLK, SLTM, SMARCA5, SMARCB1, SMARCC1, SMARCE1, SMC3, SMC4, SMIM14, SMNDC1, SNAP29, SNRK, SNRPB, SNRPB2, SNRPC, SNRPD1, SNRPD3, SNRPF, SNX13, SNX9, SP3, SPCS2, SPCS3, SPTBN1, SREK1, SRM, SRP14, SRP19, SRP54, SRP68, SRP72, SRPRA, SRSF1, SRSF11, SRSF2, SSB, SSBP1, SSBP3, SSR1, SSR2, SSR3, ST13, STMN1, STRAP, STT3A, STT3B, SUDS3, SUN2, SUPT4H1, SUSD3, SUSD6, SWAP70, SYAP1, SYNCRIP, TAF1, TARS1, TCERG1, TCF3, TCF4, TCOF1, TCP1, TENT5C, TEX261, THRAP3, THUMPD3, THYN1, TIAL1, TM9SF3, TMED2, TMED7, TMEM131, TMEM131L, TMEM258, TMEM87A, TMPO, TMX3, TNFRSF18, TNPO1, TNPO3, TNRC6C, TOMM20, TOMM22, TOMM5, TOMM7, TOMM70, TP53I11, TPM4, TPP1, TPR, TPT1, TRA2B, TRAF3, TRAF5, TRAM1, TRNAU1AP, TSPAN5, TVP23B, TXNDC17, TXNDC5, TXNL1, U2AF1, U2SURP, UBE2C, UBE2G1, UBE2J1, UBE2J2, UBE2N, UBE3A, UBL3, UBR5, UBXN4, UHRF1, ULK2, URI1, URM1, USP1, USP10, USP14, UTP3, VAPA, VDAC3, VOPP1, WBP1L, WDR1, WDR43, WDR5, WDR77, XPO1, YBX1, YIPF5, YTHDC1, YTHDF1, YTHDF2, YWHAB, ZBTB21, ZC3H13, ZC3H15, ZCCHC2, ZCRB1, ZFR, ZNF207, ZNF217, ZNF318, ZNF326, ZNF469, ZNF706

Column: mmc2.xlsx-plasmacytoid_Dendritic_cells-gene
Genes (576): ABI1, ACSS2, ADA2, ADAM17, ADGRG2, ADSS1, ANKRD44, ANTXR2, ANXA6, AP3D1, APBB1IP, ARCN1, ARHGAP17, ARHGAP5, ARL4A, ARPC5, ASAH1, ASNS, ATF4, ATP10A, ATP1B1, ATP5F1E, ATP5PF, ATP6V1E1, ATP6V1G1, ATP6V1H, ATRN, B3GNT2, B3GNT5, BAZ1B, BCAP29, BCL7A, BEAN1, BET1, BHLHE40, BLCAP, BLNK, BMP2K, BOD1L1, BORCS6, BPNT2, BPTF, BRD7, BRWD1, BTF3L4, BTG2, BTK, C1QBP, CAB39, CACYBP, CANX, CAPN11, CAPRIN1, CAPZB, CARS1, CASKIN1, CCAR1, CCDC126, CCDC50, CCDC88C, CCND2, CCNI, CCR7, CD164, CD2AP, CD44, CD47, CD58, CD74, CD82, CD83, CD99, CDC42SE2, CDC5L, CDK13, CDK5RAP2, CELF1, CEP85L, CETN3, CFAP97, CHD1, CHD2, CHD7, CHD9, CHGA, CHKA, CIRBP, CISH, CMTM3, CMTM6, CMTM7, CNN2, CNOT6, CNP, COP1, COPB2, COPE, CREB3L2, CTSA, CTSB, CTSH, CTSL, CTSZ, CUL3, CUL4B, CUX1, CWC22, CYFIP1, CYRIB, DAD1, DAP, DAPP1, DAZAP2, DDOST, DERL1, DGKD, DHX36, DNAJA4, DNAJC5, DNASE2B, DOCK10, DOCK8, DOT1L, DSE, DUSP5, DYNLT3, EDEM1, EEF1A1, EEF1B2, EEF1D, EEF2, EGLN1, EIF2B1, EIF3F, EIF3H, EIF4A2, EIF4H, ELF1, ELMO1, EMB, EPSTI1, ERN1, ERO1A, ERP44, ETF1, EVI2A, FAM13B, FAM3C, FAM78A, FAM91A1, FARP1, FBRSL1, FCHSD2, FER, FIP1L1, FMNL1, FNBP1, FNDC3B, FOS, FOSL2, FUBP1, FUCA2, FYB1, FYN, GABPA, GALNT1, GBF1, GDI2, GLYR1, GM2A, GMFB, GNA13, GNAI2, GNS, GORASP2, GPATCH8, GPC1, GPR107, GPR132, GPR137B, GPRIN3, GRAP2, GSK3B, GSN, GUSB, HDLBP, HERPUD1, HM13, HMGB1, HMGB2, HMGN2, HMGN3, HNRNPA3, HNRNPDL, HNRNPH1, HNRNPM, HPCAL1, HSP90AA1, HSP90B1, HSPA2, HSPA8, HYOU1, IBTK, ICOSLG, IFFO2, IFNAR2, IGF1R, IKZF1, INPP5D, INSIG1, IPO7, IRAK2, IRF8, IRX1, ITGA4, JADE2, JCHAIN, JMJD1C, JPT1, JUP, KDELR2, KIF26B, KLF13, KLF6, KLHL6, KPNA3, KTN1, LAMP3, LARP4, LASP1, LBR, LEPROT, LETM1, LFNG, LGMN, LITAF, LIX1, LMAN1, LNPEP, LRRC59, LSM6, LSP1, LY75, LY86, LYSET, LYST, M6PR, MAGT1, MAP2K1, MAPRE2, MARCHF1, MATK, MATR3, MBTPS1, MIA2, MICAL2, MITD1, MLEC, MOB1B, MOB3A, MPC1, MPEG1, MPHOSPH6, MRAS, MRPL57, MRTO4, MT-ND6, MXRA7, MXRA8, MYO1F, MYO9B, NAA15, NAAA, NAGA, NAMPT, NCALD, NCF1, NCOR2, NDEL1, NDFIP2, NDUFB1, NDUFS8, NECAP2, NFKB1, NMRAL1, NONO, NPC2, NPM1, NR4A3, NRK, NUCB2, NUGGC, NUP210, NUS1, OAZ1, ODC1, OSBPL11, OSTC, OSTM1, P2RY13, P2RY14, P2RY2, P4HA1, PAIP1, PAK2, PAN3, PAQR8, PCNT, PDGFB, PDIA4, PDIA6, PDPK1, PELI1, PI4KA, PIK3AP1, PIM1, PITPNA, PKIG, PLBD1, PLD4, PLEK, PLEKHA2, PLEKHJ1, PLOD2, PLXNC1, PNISR, POLG2, PPIB, PPIH, PPM1L, PRCP, PRKD3, PRKX, PRP4K, PRPF40A, PRRC2C, PSEN2, PSMB7, PSME4, PSTPIP1, PTMA, PTPN4, PTPN6, PTPRO, QKI, RAB6A, RABEP1, RACK1, RAD23B, RALBP1, RASGEF1A, RASGEF1B, RBL2, RBM25, RBM26, RBM39, RBM5, RBMS1, RBMX, RCN2, REL, RERE, RESF1, REXO1, RFTN1, RHOG, RHOQ, RILPL2, RNF149, RNF19B, RNF220, RP2, RPL10A, RPL12, RPL14, RPL15, RPL18A, RPL23, RPL24, RPL26L1, RPL27, RPL27A, RPL3, RPL30, RPL31, RPL32, RPL34, RPL35A, RPL36, RPL37, RPL37A, RPL39, RPL4, RPL5, RPL7, RPL7A, RPL8, RPL9, RPLP0, RPLP1, RPN1, RPN2, RPRD1B, RPS11, RPS14, RPS15A, RPS16, RPS17, RPS2, RPS20, RPS21, RPS23, RPS24, RPS25, RPS27A, RPS28, RPS29, RPS3, RPS3A, RPS6, RPS6KA3, RPS7, RPS8, RPSA, RRBP1, RSL1D1, RUNX1, RUNX2, SACM1L, SAP18, SAR1B, SBNO1, SBNO2, SCARB2, SCD, SDAD1, SDC4, SDF4, SEC11C, SEC24A, SEC24C, SEC31A, SEC61A1, SEC61G, SELENOF, SELENOS, SELENOT, SEPTIN6, SEPTIN7, SERINC1, SERPINE2, SF3A2, SF3B1, SFPQ, SLC1A4, SLC25A25, SLC25A3, SLC38A1, SLC48A1, SLC4A7, SLC9A7, SLK, SLU7, SMAP2, SMARCA2, SMARCB1, SMARCC1, SMARCD2, SMC3, SMIM14, SMIM30, SMNDC1, SNAP29, SNRK, SNRPC, SNRPD3, SNX3, SNX5, SON, SPAG9, SPCS3, SPG21, SPPL2A, SREK1, SRGAP2, SRP72, SRPRA, SRSF2, SRSF6, SSBP1, SSR1, SSR2, SSR3, STARD9, STAT1, STK17A, STK17B, STMN1, STOM, STT3A, STT3B, SURF4, SUSD3, SUSD6, SYNE1, TAF3, TAGAP, TAOK3, TARS1, TCERG1, TCF3, TCF4, TCIRG1, TFRC, TGOLN2, THOC2, THRAP3, TM9SF3, TMED10, TMED2, TMED3, TMED5, TMED7, TMEM131, TMEM59, TMEM9B, TMX1, TNFAIP3, TNFRSF18, TOLLIP, TOMM22, TOMM7, TOR4A, TPD52L2, TPM4, TPR, TPT1, TRA2B, TRARG1, TRIP11, TSC22D3, TUBB6, U2SURP, UBAP2, UBE2D2, UBE2I, UBE2K, UBL3, UBR4, UGGT1, UHRF1, UNC93B1, URM1, USO1, UVRAG, VCP, VIM, VMP1, VOPP1, WASF3, WASHC2C, WDR1, XPO1, YBX1, YIPF1, YIPF5, YWHAB, YWHAZ, ZBTB18, ZBTB46, ZC3H12A, ZC3H18, ZEB2, ZFR, ZNF706, ZYX

Column: mmc2.xlsx-unknown-gene
Genes (262): ACTN1, ADCY9, AK2, ANK1, ANKRD12, ANO5, ANXA11, API5, AQP3, AQP9, ARHGEF12, ARIH1, ARL4A, ATF1, ATP6V1E1, ATRX, BABAM2, BACH1, BLCAP, BOD1L1, BOK, BTBD6, BTK, CALD1, CAMK2D, CAPZB, CCDC126, CCN1, CCN2, CCND3, CCPG1, CD200R1, CD99, CDK1, CDKN1B, CHN2, CISH, CITED4, CMIP, CMTM4, CNST, CREBRF, CREG1, CSRP1, CTCF, CUX1, CWC15, DAZAP2, DDB1, DEK, DIAPH2, DOK2, DOT1L, DTYMK, DUT, EHD4, ELF1, EP300, EPB41, EPB42, ETNK1, F10, F13A1, F2RL3, FAM120A, FAM32A, FBXO9, FGFR1OP2, FLI1, FNDC3A, FOXO3, FRYL, GATA2, GCHFR, GLRX5, GNAS, GP1BA, GP1BB, GPBP1L1, GPCPD1, GREM1, HAGH, HERC1, HERC2, HEXIM1, HIPK1, HMGB1, HMGB2, HMGN1, HMGN2, HNRNPD, HPCAL1, HTR1B, ILK, IPMK, ITGAV, ITGB1, ITGB3, ITPK1, ITPR2, ITPRID2, JAK2, KIAA1210, KMT2C, KMT2E, LARP1B, LCP2, LIMS1, LMNA, LPAR6, MACF1, MAF1, MAFF, MAFK, MAPRE2, MBNL1, MCU, MEF2A, MEIS1, MFF, MINDY3, MLF1, MLF2, MORC3, MPHOSPH6, MRPL57, MTMR3, MYH9, MYLK, NARF, NCOA4, NHERF1, NMRK2, NR2C2, NSRP1, NT5C3A, NT5DC2, NUCKS1, OSBPL1A, P2RY1, PAIP2, PARVB, PBX1, PCMTD1, PDCL3, PDE3B, PDGFB, PDLIM1, PHF3, PITPNC1, PLCG2, PLEK, POLR2D, POMP, PPP1CB, PPP1R12A, PPP1R15B, PPP3CA, PPP3R1, PPP6R3, PRKACB, PTAFR, RAB11B, RAB11FIP5, RAC2, RAD23B, RAP1B, RASA3, RBBP6, RBL2, RBM38, RBM39, RBPMS2, RFESD, RFXAP, RHAG, RHOF, RIOK3, RNF10, RSU1, RTF2, SAP18, SBNO1, SDE2, SECISBP2L, SEL1L3, SELP, SEPTIN11, SH3BGRL, SKP1, SLC12A4, SLC16A10, SLC18A2, SLU7, SMC3, SMNDC1, SNRPB2, SNX5, SOX6, SPCS3, SPTAN1, SRSF1, SSBP3, STAG2, STK26, SUMO2, SUSD1, SYNM, SYTL2, SYTL3, TACC3, TAL1, TALDO1, TAOK3, TAPT1, TBXAS1, TCF3, TESC, TFDP1, TFPI, THYN1, TIMP3, TLNRD1, TMEM158, TMEM183A, TMEM64, TMPO, TMSB4X, TNRC6B, TNRC6C, TOMM6, TOP2B, TPM1, TPM4, TRPC3, TSPAN14, TUBB1, UBASH3B, UBE2A, UBE2D2, UBE2H, UBE2I, USP48, VCL, VCPIP1, VEZF1, WAPL, WBP4, WDR1, WDR26, WDR5, XPO7, YBX3, YIPF4, YPEL5, YWHAQ, YWHAZ, YY1, ZC3H13, ZCCHC2, ZEB2, ZYX

Column: mmc2.xlsx-Cholangiocytes-gene
Genes (669): A2M, ABCB1, ABCD3, ABI1, ABL1, ABLIM1, ACAA2, ACAD9, ACADSB, ACAT1, ACTR1A, ADAMTS9, ADK, AFDN, AGPAT5, AGRN, AGT, AIF1L, AIFM1, AIMP1, AKAP1, AKAP12, AKAP9, AKR1D1, ALAS1, ALCAM, ALDH1A1, ALDH7A1, ALDH9A1, ALDOB, AMOT, AMOTL2, ANGPTL4, ANK3, ANKH, ANXA13, ANXA5, AP1S3, APLP2, APOB, APOH, APP, AQP1, AQP9, AREG, ARHGAP24, ARHGAP5, ARHGEF12, ARID4B, ARID5B, ARL1, ARL4C, ARPC1A, ARVCF, ATF3, ATG4C, ATP1A1, ATP1B1, ATP5IF1, ATP5MC1, ATP5MC2, ATP5MC3, ATP5ME, ATP5MG, ATP5MJ, ATP5PF, ATP5PO, ATXN1L, ATXN7, BAMBI, BASP1, BBX, BCAR1, BCL7A, BCL9, BICC1, BMP2, BNIP3, BRI3, BTG2, C1GALT1, C5, CADM1, CAMK1D, CAMK2D, CAMSAP2, CAT, CBLIF, CCDC3, CCN1, CCN2, CCND1, CCND2, CCPG1, CD24, CD2AP, CD59, CDC42EP3, CDKN1B, CERS2, CFAP298, CFL2, CHCHD10, CHCHD2, CHD2, CHIC2, CHKA, CHMP5, CIRBP, CISD1, CLDN1, CLIC6, CLK1, CLN8, CLPX, CLTRN, CLUH, CMBL, CMTM4, CNBP, CNN3, CNOT6, COBL, COL12A1, COL4A1, COL5A1, COXFA4, CP, CPT1A, CREB3L2, CREBBP, CREBL2, CRK, CROT, CRYZ, CSDE1, CSRP2, CTDSPL, CTH, CTNNA1, CTNNB1, CTTNBP2NL, CXADR, DAP, DCDC2, DDRGK1, DDT, DDX3X, DDX42, DECR2, DHRS7, DHX40, DIP2B, DKK3, DLD, DMD, DNAJB4, DNAJC1, DPM1, DSP, DST, DUSP10, DUSP16, DUSP8, DYNLRB1, ECI2, EDN2, EEA1, EEF1A1, EFHD1, EGFR, EGLN3, EGR1, EI24, EIF2AK3, EIF4A2, EIF4E, EIF5, ELOVL7, EMC3, ENAH, ENTPD1, EPAS1, EPCAM, EPHA2, EPHA4, EPHX1, ERAP1, ERGIC2, ERLIN2, ERRFI1, ESD, ESRP2, ESRRG, ETFA, ETNK1, EXPH5, EZR, F2, F5, FA2H, FAH, FAM168B, FAM20C, FAM234A, FAM3C, FAM91A1, FARP1, FAT1, FBXO30, FBXO34, FBXO9, FDX1, FETUB, FGA, FGB, FGD4, FGFR2, FGFR3, FGFRL1, FGG, FILIP1, FKBP1A, FNBP1L, FNDC3B, FOS, FOXA1, FOXO3, FTCD, FUBP3, FXYD2, FZD4, FZD8, GABARAPL1, GADD45B, GAMT, GATA6, GATAD2A, GCHFR, GCLM, GCSH, GET4, GHITM, GLG1, GLO1, GLUD1, GLUL, GNA11, GNL3, GNPNAT1, GOLGA4, GOLIM4, GOT2, GPC4, GPX2, GPX4, GSTK1, GUCY1A1, HADHB, HAGH, HDLBP, HES4, HEXIM1, HGD, HHEX, HINT1, HLF, HMGA2, HMGB3, HMGCS1, HNF1B, HNF4G, HNRNPA0, HNRNPDL, HOOK1, HP1BP3, HPD, HPGDS, HRG, HSD17B12, HSPD1, HSPE1, HYAL1, ID2, IDH1, IDH2, IGF1R, IGF2, IGF2BP2, IGFBP1, INSIG1, INSR, IPO7, IRF2BP2, IRF2BPL, IRS4, ITIH2, ITIH5, ITPK1, ITPRID2, JAG2, JUN, JUND, JUP, KCNK5, KCTD3, KDELR2, KIF21A, KLF3, KLF4, KLF6, KNG1, KPNA3, KSR1, LAMC1, LANCL2, LAPTM4A, LCA5, LCAT, LDHB, LIPC, LMAN1, LMNA, LMO4, LONP2, LPIN2, LRPAP1, LRRC58, LTBP1, LZTS3, MAFF, MAGI1, MAL2, MAMLD1, MAP1LC3A, MAP2K3, MAP3K20, MAP3K21, MAP4K4, MAP7D2, MAPK6, MAU2, MBNL2, MCAM, MED13, MGLL, MICU2, MIF, MMADHC, MMD, MORC2, MOSPD1, MPC1, MPC2, MRPL33, MRPL35, MRPS23, MRPS25, MRPS6, MT-ATP6, MT-ND1, MT-ND2, MT-ND3, MT-ND4, MT-ND4L, MT-ND5, MT-ND6, MTHFD1, MYC, MYCBP, MYH10, MYLK, MYO10, MYO1B, N4BP2L1, NAF1, NAV2, NBEAL1, NBR1, NCOR1, NCOR2, NDRG1, NDUFA10, NDUFA12, NDUFA5, NDUFA6, NDUFA8, NDUFA9, NDUFB2, NDUFB3, NDUFB4, NDUFB5, NDUFB8, NDUFS3, NDUFV2, NET1, NFE2L2, NFIA, NFIL3, NHERF1, NHERF2, NIT2, NNT, NOTCH2, NPNT, NR1D2, NR2F2, NR5A2, NRP1, NT5C3A, NUCLEOLIN, NUDT5, NXN, NXT2, OAF, ODC1, OLFML3, ONECUT1, ONECUT2, OSGIN1, OTUD1, OXSR1, P2RY2, PAIP1, PAIP2, PARD6B, PARVA, PBX1, PCBD1, PCGF5, PCGF6, PCMTD1, PDAP1, PDCL, PDGFA, PDGFB, PDK4, PDLIM1, PDP1, PDZK1IP1, PEAK1, PEBP1, PERP, PFN2, PGRMC1, PHB2, PHLDA2, PHLDB2, PICALM, PKHD1, PLA2G12A, PLD1, PLEKHA6, PLG, PLPP2, PLXDC1, PLXNB1, PLXNB2, POLK, PPARA, PPDPF, PPDPFL, PPP1R9A, PPP2CA, PRDX3, PRDX6, PRKCI, PROX1, PRPF39, PRPS2, PRRC2B, PSMA4, PSMC6, PSPH, PTH1R, PTP4A1, PTPRF, PURA, RAB18, RAB5A, RAD23B, RASD1, RASSF6, RASSF7, RBM47, RBP4, RCC2, RCN2, RELN, RERE, RFLNB, RGCC, RHOU, RIMBP2, RIOK3, RIPK4, RIPOR1, RND3, RNF138, RNF149, RNF19A, RNMT, RPIA, RPL12, RPL37, RPN1, RPS27L, RRBP1, RSU1, RTN4, SALL4, SAMD4A, SAR1B, SDC1, SDC2, SEC62, SEMA6A, SERPIND1, SERPINF2, SERTM1, SF3A1, SFT2D2, SGMS2, SH2D4A, SHROOM1, SIK1, SINHCAF, SIVA1, SKA2, SLC12A2, SLC16A2, SLC1A1, SLC25A24, SLC25A3, SLC35A3, SLC35B1, SLC38A2, SLC39A9, SLC40A1, SLC47A1, SLC4A4, SLC6A14, SLC6A6, SLU7, SMAD4, SMDT1, SMIM13, SMS, SNAP23, SNAP91, SORBS2, SORBS3, SOX11, SOX6, SPECC1L, SPIN1, SPP1, SPTAN1, SPTBN1, SPTSSA, SQSTM1, SREBF2, SREK1, SREK1IP1, SRP72, SRSF11, SRSF5, ST13, ST14, ST3GAL5, SUCLG2, SVIP, SYNE2, TAPT1, TARDBP, TARS1, TBC1D14, TBC1D8, TCF7L2, TCIM, TEAD1, TENT4B, TENT5A, TF, TGIF1, THBS1, TIMP3, TINAG, TKT, TLE5, TM4SF4, TM9SF3, TM9SF4, TMED7, TMEM106B, TMEM248, TMEM33, TMEM41B, TMEM43, TMEM59, TMEM97, TMEM9B, TMLHE, TMTC1, TMX3, TNFSF10, TNFSF15, TNKS2, TNS1, TNS3, TOMM5, TP53BP2, TP53INP1, TPD52, TPM1, TPM4, TPMT, TPP2, TPST1, TRIB1, TRIM8, TRIP11, TRNAU1AP, TSC22D1, TSPAN12, TSPAN3, TSPAN8, TSPAN9, TTPA, TTR, TUBB6, TVP23B, TXNDC17, UBAP2, UBC, UBE2B, UBXN4, UGT8, UHRF2, UROC1, USP48, USP8, VEGFA, VEZF1, VMP1, VPS13B, VPS37B, VTN, WBP1L, WLS, WSB1, WTIP, XDH, XPO7, YAP1, YIPF3, YPEL1, YWHAH, ZBTB10, ZBTB44, ZC3H15, ZC3H6, ZFAND2A, ZFAND3, ZFAND6, ZNF385B, ZNF644, ZRANB1, ZYX

Column: mmc2.xlsx-Hepatic_stellate_cells-gene
Genes (471): ACBD3, ACTA2, ACTR1A, ADAMTS12, ADAMTS13, ADAMTS3, ADAMTS7, ADAMTS9, ADD1, ADM, ADPRS, AFAP1, AFDN, AGRN, AHNAK2, AIMP1, AKAP12, ALCAM, AMOTL2, ANGPTL2, ANGPTL4, ANO5, ANTXR2, ANXA2, ANXA5, ANXA6, APLP2, APOA1, APP, AQP1, ARCN1, ARF4, ARFGAP3, ARFIP1, ARHGAP5, ARHGEF12, ARL1, ARPC1A, ARPP19, ATF3, ATP2A2, ATP5IF1, ATP5MC2, ATP5ME, BASP1, BCHE, BCL2L10, BICD2, BLCAP, BMP4, BMP5, BMP6, BMPR2, BOD1L1, BRI3BP, BTBD6, BTG2, C1R, CALD1, CALM2, CANX, CARHSP1, CAST, CAV1, CAVIN2, CBX3, CCDC80, CCN1, CCN2, CCND1, CCND2, CCPG1, CCT2, CD2AP, CD81, CD9, CD99, CDC42BPB, CEBPD, CFL2, CGNL1, CHD4, CHIC2, CIRBP, CISD1, CISH, CMPK2, CMTM4, CNN3, COL12A1, COL14A1, COL1A2, COL3A1, COL4A1, COL4A2, COL5A1, COL5A2, COL6A1, COL6A2, COLEC10, COLEC11, COMMD2, COXFA4, CPE, CREB3L2, CRK, CSNK1D, CSRP1, CTDSPL, CTNNA1, CTNNB1, DCN, DDOST, DMD, DYNC1H1, DYNC1I2, DYNLRB1, EDNRB, EGLN1, EGR1, EHD3, EIF5, ELK4, EMC6, EMC7, EPAS1, EPB41L2, ERAP1, ERGIC2, ERGIC3, ERLEC1, ERLIN2, ERP44, ERRFI1, F10, FAM3C, FAT1, FBN1, FERMT2, FGFR2, FGFR3, FKBP1A, FNBP1L, FNDC1, FNDC3A, FNDC3B, FOS, FOXF1, FRZB, FSTL1, FZD8, GABRB3, GADD45B, GATA4, GDF2, GEM, GFPT2, GGT5, GJA1, GLG1, GLP1R, GNG10, GNG7, GOLIM4, GOLM2, GPC4, GPCPD1, GPX3, GRK5, HADH, HAND2, HDLBP, HEG1, HES4, HEXIM1, HHIP, HIPK2, HLF, HNRNPDL, HS3ST3B1, HS6ST1, HSP90AA1, HSP90B1, HSPA8, HTRA1, HYOU1, ID2, ID3, IER5, IGF1R, IGFBP3, IGFBP5, IGFBP7, IP6K2, IRF1, IRF2BP2, IRF2BPL, IRX1, ITGA1, ITGA9, ITGAV, ITGB1, ITM2B, JADE2, JUN, JUP, KDELR2, KIF5B, KLF2, KLF4, LAMA5, LAMC1, LAPTM4A, LBH, LIMS2, LMAN1, LMNA, LPAR6, LRP1, LRPAP1, LTBP1, MACF1, MAF, MAFF, MAP1LC3A, MAP4, MAP4K4, MARCKS, MASP1, MBNL2, MCAM, MCU, MED13L, MEIS2, MEX3C, MFAP3, MFGE8, MGLL, MICOS10, MMD, MORF4L1, MPDZ, MYH10, MYH11, MYH9, MYL9, MYLK, MYO1B, MYO1C, NAB1, NDFIP1, NDUFA12, NDUFA8, NDUFV2, NFAT5, NFIA, NFIL3, NHERF2, NID2, NOTCH2, NPR2, NR2C2, NR2F2, NR3C1, NRARP, NRP1, NRXN1, NT5DC2, NXN, OAF, OAZ2, OIT3, OSBPL1A, OSTC, OTUD1, P4HA1, PAG1, PAIP1, PAIP2, PARVA, PBX1, PDCL3, PDGFA, PDGFRB, PDIA4, PDIA5, PDIA6, PDK4, PDLIM1, PDLIM3, PDP1, PEAK1, PFN2, PGRMC1, PHACTR2, PHF14, PHLDA2, PLEKHA5, PLOD2, PLPP1, PLPP3, PLXND1, PODXL, POSTN, PPFIBP1, PPIB, PPP3CA, PPP3R1, PRDX6, PRIMA1, PROS1, PRRC2B, PRSS23, PTEN, PTMA, PURA, PXDN, RAB11B, RAB2A, RAB6A, RABL6, RARRES1, RASD1, RBMX, RBPMS2, RCAN1, RCN2, RDH10, RELL1, RELN, RGS2, RGS4, RGS7BP, RND3, RNF13, RPN1, RPN2, RRAS2, RRBP1, RSPO3, RSU1, RTN4, SAR1B, SBNO2, SDC2, SDF4, SEC11C, SEC61A1, SEC62, SELENOF, SELENOM, SELENOP, SEMA3D, SEMA5A, SEMA5B, SEPTIN11, SEPTIN5, SEPTIN7, SERINC3, SERP1, SERPINE2, SERPINF1, SERPINH1, SHISA2, SKI, SLC25A5, SLC38A2, SLC44A2, SMAD4, SMARCC1, SMIM14, SMIM7, SMOC2, SMS, SNX3, SNX6, SNX9, SOCS3, SORBS3, SPARC, SPCS3, SPRED1, SPTAN1, SPTBN1, SREK1, SRI, SSR1, SSR2, SSR3, ST3GAL1, STARD6, STK3, STRN3, STT3A, SULF2, SURF4, SVIP, SYNM, TAX1BP1, TCF21, TCF4, TCIM, TEF, TFPI, TFPI2, TGFBR3, THBD, THBS1, THSD4, THYN1, TIMP3, TLE5, TLNRD1, TM9SF3, TMED7, TMEM167A, TMEM59, TMEM9B, TMF1, TMLHE, TNC, TNPO1, TNS1, TOB1, TOMM5, TOMM7, TPCN1, TPM1, TPM4, TPRG1L, TRIM25, TRIM8, TRIP11, TRNAU1AP, TSC22D1, TSPAN18, TSPAN3, TSPAN6, TSPAN9, TUBB4B, TUBB6, TVP23B, UBC, UBXN4, UGP2, USO1, USP48, USP8, UST, VCAM1, VCL, VDAC3, VEPH1, VEZF1, VIPR2, VPS37B, WLS, WNT9A, WSB1, XXYLT1, YIPF4, YIPF5, YWHAB, YWHAE, YWHAQ, ZBTB46, ZCCHC24, ZCRB1, ZEB2, ZFAND3, ZNF532
